Paper: PMC12381228
Source: Rummagene, which extracts columns of genes from supplementary tables. Genes are given as human symbols even where the study used another organism, and not in the table's order.

Column: 41598_2025_16162_MOESM1_ESM.docx-2-Primary_Antibody_Name
Genes (6): MMP2, MMP1, TIMP2, TIMP1, TIMP3, MMP9
